Paper: PMC6419479
Source: Rummagene, which extracts columns of genes from supplementary tables. Genes are given as human symbols even where the study used another organism, and not in the table's order.

Column: 40104_2019_331_MOESM1_ESM.docx-2-Gene
Caption: the homozygous/heterozygous status of the putative RDDs, we used PCR to amplify RDDs on **1**  Figure S1. Shared RDDs of the Three Biological Replicates in the Kidney and Spleen. Figure S2. Conservation Analysis of BLCAP. Figure S3. Conservation Analysis of NEIL1. Table S1. Validation of RNA Editing Sites by Sanger Sequencing. Table S2. FPKM (mean ± SD) of APOBEC3F and APOBEC2 in the Kidney and Spleen. Table S3. PCR Primers Used in Sanger Sequencing Validation. Table S4. Nonsynonymous Common Editing Sites in the Kidney of Sheep. Table S5. Nonsynonymous Common Editing Sites in the Spleen of sheep. Table S6. Functional Annotation Results of RNA Editing Genes in the Kidney of sheep. Table S7. Functional Annotation Results of RNA Editing Genes in the spleen of sheep. (DOCX 1050 kb)
Genes (7): ABLIM1 AHNAK CARD19 CMC1 DERA GSN STAT5B
